Paper: PMC7400514
Gene lists read by software from the paper's tables and supplementary files (Rummagene). Names were converted to human gene symbols, whatever the organism studied; row order is not kept.

Column: 41467_2020_Article_17678.nxml--Gene
Caption: CD3D, CD3E, CD3G, and CD24738. We used their prediction (correlations and p-values in Table **1**)  Performance metrics for the prediction of genes of interest for virtual spatializationCD3DCD3ECD3GCD247CD19CD20MKI67TP63KRT8KRT18
Genes (9): CD19, CD247, CD3D, CD3E, CD3G, KRT18, KRT8, MKI67, TP63
